Paper: PMC10064289
Source: Rummagene, which extracts columns of genes from supplementary tables. Genes are given as human symbols even where the study used another organism, and not in the table's order.

Column: pore-29-1611051.nxml--Antibody
Caption: (c.2545T > C, p. F849L). Detailed information about the NGS results is presented in **Table 2**  The result of NGS in MCL and cHL areasFAT1ARID1BPRKDCBIRC3KMT2DPMLCYLDBRIP1
Genes (7): CD5 CR2 FUT4 PAX5 POU2AF1 PTPRC TNFRSF8

Column: pore-29-1611051.nxml--Antibody_1
Caption: (c.2545T > C, p. F849L). Detailed information about the NGS results is presented in **Table 2**  The result of NGS in MCL and cHL areasFAT1ARID1BPRKDCBIRC3KMT2DPMLCYLDBRIP1
Genes (7): ALK CD4 CD8A MME PWWP3A TIA1 TP53

Column: pore-29-1611051.nxml--Mutated_gene
Caption: (c.2545T > C, p. F849L). Detailed information about the NGS results is presented in **Table 2**  The result of NGS in MCL and cHL areasFAT1ARID1BPRKDCBIRC3KMT2DPMLCYLDBRIP1
Genes (8): ARID1B BIRC3 BRIP1 CYLD FAT1 KMT2D PML PRKDC
